Paper: PMC6814756
Gene lists read by software from the paper's tables and supplementary files (Rummagene). Names were converted to human gene symbols, whatever the organism studied; row order is not kept.

Column: 41467_2019_12894_MOESM5_ESM.xlsx-Sheet1-Supplementary_Data_1_Omitted_genes
Caption: first hours of viral infection, we infected primary normal human dermal fibroblasts (NHDFs) with HSV-**1**  Supplementary Data 1
Genes (73): ANKRD9, ARL4D, ARL5B, ATRX, BACH1, BBX, BLTP1, BTG2, CDK6, CENPA, CLOCK, CSRNP1, CXCL1, CXCL8, DDIT4, DST, DUSP6, EEA1, EGR1, ERRFI1, FAM111B, FCHO2, FILIP1L, GCC2, H3C13, HBEGF, HES1, IER3, IL11, INHBA, JMJD1C, JUNB, KRTAP2-3, LPP, MINDY2, MOB1B, NEK2, NEURL1B, NFAT5, NIPBL, NKTR, NR4A1, NRIP1, PIK3C2A, PLCB4, POLK, PRKG1, PTGS2, RANBP2, RGPD2, RGPD3, RGPD4, RGPD8, ROCK2, SACS, SIAE, SLC7A11, SMC5, SREK1, TAOK1, THOC2, TMF1, UFL1, USP34, USP53, USP9Y, UTRN, VGLL3, WDCP, YOD1, ZC3H13, ZEB1, ZSCAN26

Column: 41467_2019_12894_MOESM5_ESM.xlsx-Sheet1-Unnamed_1
Caption: first hours of viral infection, we infected primary normal human dermal fibroblasts (NHDFs) with HSV-**1**  Supplementary Data 1
Genes (314): ABHD17A, ACAN, ACP5, ACTC1, ADAMTS4, ADAT3, ADCK5, AGAP2, AGRN, AKR1B1, AKR1B10, ALDH16A1, ALDH1A1, ALDH1A3, AMDHD2, ANKRD1, ANKRD33B, ANTKMT, AP5Z1, APBA2, APOE, AREG, ARHGAP28, ASPHD1, ATAD3A, ATAD3B, ATF3, BAALC, BHLHE40, BMP4, BOLA2, BOLA2B, BOP1, BORCS6, BRAT1, C1orf159, CABCOCO1, CAPN15, CARD9, CASS4, CAVIN2, CD200, CD82, CDCP1, CDKN3, CDON, CDT1, CHTF18, CLUH, CLUL1, CMKLR2, COL13A1, COL18A1, COL4A1, COL5A3, COL6A1, COL6A2, COL7A1, CORO7, CPA4, CSPG4, CTSD, CTU2, CXCL14, CXCL5, CXCL6, CYBA, CYP1B1, DEPP1, DES, DGKQ, DHRS3, DIRAS3, DLL4, DOHH, DOK5, DUS3L, DUSP2, DUSP5, DVL1, E2F1, EDIL3, EDN1, EFCAB7, EGFL7, EGR1, EGR2, EGR3, EMILIN1, EPB41L3, EPHA4, EPHB1, EPHB2, EVA1B, F2RL1, FAM174C, FASN, FBXL15, FBXL6, FHL1, FIBCD1, FILIP1L, FLNC, FMO4, FOS, FOSB, G0S2, GABBR2, GADD45B, GAL, GALNT18, GARIN5A, GCH1, GCNT4, GDF9, GMPPB, GNB1L, GPC1, GPR68, GTPBP6, H2AC18, H2AC19, H2AC20, H2AC6, H2BC11, H3C13, H4C5, HAGHL, HES1, HES4, HOXD4, HR, HS3ST3A1, HSPA1A, HSPA1B, IFIT1, IFIT2, IGFBP2, IL24, IL33, INF2, INSYN2B, IRAK1BP1, ISG15, ITGA2, JOSD2, KCNC4, KCNJ3, KCTD12, KISS1, KLF10, KLF9, KLHL17, KRABD1, KRTAP2-3, LCE2A, LIF, LIN7A, LMF2, LPAR6, LRFN4, LRIG3, LRP3, LRRC45, LXN, MAP1S, MAP3K8, MBD3, MEST, MFAP5, MFSD12, MGLL, MIB2, MIF, MMP14, MMP17, MN1, MNS1, MT2A, MTFP1, MVD, MYOCD, NBEA, NCLN, NDUFB7, NDUFS7, NETO2, NFKBIA, NFKBIZ, NHERF2, NICOL1, NME3, NOG, NOTCH3, NPAS1, NR4A1, NR4A2, NR4A3, NUAK2, NUBP2, OLFM2, OLFM4, ORAI1, OSGIN1, P4HA3, PDE1C, PDE5A, PEAR1, PER2, PHLDA2, PIEZO1, PIM1, PITPNM1, PKMYT1, PLAC8, PLAG1, PLAU, PLCE1, PLCG2, PLD1, PLEC, PLEKHN1, PMAIP1, PODXL, POLD1, PPP2R3B, PTGDS, PTGIS, PTGS2, PTK2B, PTX3, PYCR3, RABEP2, RARRES1, RASA4B, RASD2, RCAN2, RCN3, RECQL4, REL, REV3L, RGN, RHOJ, RHOT2, RIPOR2, RNF126, RNF150, RPUSD1, SAMD12, SBSN, SBSPON, SCAND1, SCARF2, SCRIB, SDF2L1, SEMA3D, SEMA7A, SHOX, SIM1, SIVA1, SLC16A3, SLC17A9, SLC22A17, SLC25A22, SLC2A12, SLC2A6, SLC33A2, SLC38A5, SLC49A3, SLC52A2, SLC75A1, SLX1A, SLX1B, SMTN, SNAI1, SPA17, SPHK1, SPON2, STMN2, SYTL2, TBX4, TCIRG1, TEDC1, TEDC2, TEKTIP1, TELO2, TINAGL1, TLR4, TMEM132A, TMEM158, TMEM176A, TMSB15A, TMTC2, TNC, TONSL, TOX, TPD52L1, TPGS1, TRPC6, TRPV2, TSPAN13, TTYH3, TUBB3, UBTD1, UCN2, VWA5A, WDR90, WNT5B, XYLT1, ZFHX4, ZNF185, ZNF213, ZNF668, ZNHIT2
